Paper: PMC7347567
Gene lists read by software from the paper's tables and supplementary files (Rummagene). Names were converted to human gene symbols, whatever the organism studied; row order is not kept.

Column: 42003_2020_1087_MOESM2_ESM.xlsx-Sheet1-Supplementary_Data_Genes_gene_names_and_distributions
Caption: Supplementary Data 1
Genes (141): ABR, AIRE, AREG, ASAP1, B2M, BCL2, BMP6, BPI, CAMTA1, CASP8, CCL11, CCL13, CCL19, CCL2, CCL22, CCL3, CCL4, CCL5, CCR7, CD14, CD163, CD19, CD209, CD274, CD3E, CD4, CD8A, CLEC7A, CTLA4, CX3CL1, CXCL10, CXCL13, CXCL9, CXCR5, DSE, EGF, FASLG, FCGR1A, FOXP3, FPR1, GATA3, GBP1, GBP2, GBP5, GNLY, GUSB, GZMA, GZMB, HCK, HPRT1, IDO1, IFI16, IFI35, IFI44, IFI44L, IFI6, IFIH1, IFIT2, IFIT3, IFIT5, IFITM3, IFNG, IL10, IL12A, IL12B, IL13, IL15, IL17A, IL1B, IL2, IL23A, IL4, IL5, IL6, IL7R, IL9, IRF7, KIF1B, LAG3, LTF, LYN, MARCO, MMP9, MRC1, MRC2, NCAM1, NEDD4L, NLRC4, NLRP1, NLRP10, NLRP11, NLRP12, NLRP13, NLRP2, NLRP3, NLRP4, NLRP6, NLRP7, NOD1, NOD2, OAS1, OAS2, OAS3, PRF1, RAB13, RAB24, RAB33A, RORC, SEC14L1, SLAMF7, SOCS1, SPP1, STAT1, STAT2, TAGAP, TAP1, TAP2, TBC1D7, TBX21, TGFB1, TGFBR2, TIMP2, TLR1, TLR10, TLR2, TLR3, TLR4, TLR5, TLR6, TLR7, TLR8, TLR9, TNF, TNFRSF18, TNFRSF1A, TNFRSF1B, TNIP1, TWIST1, VEGFA, ZNF331, ZNF532

Column: 42003_2020_Article_1087.nxml--Unnamed_0
Caption: 2. However, the signature combining patient characteristics and transcriptional biomarker (AIRE, B2M, CD19, CXCL10, CXCL1**3**)  Coefficients of baseline and 2-month signatures predicting 6-month treatment outcome (TB cure vs. treatment failure) and baseline signatures predicting 2-month treatment outcome (early responders vs. late responders/non-responders), using patient characteristics and/or transcriptional biomarkersTime of predictionCoefficienta(Intercept)AgeAlcohol past 6 monthsBMIGenderCough ≥2 weeksFeverPreviously diagnosed TBSevere thinnessTobacco last 6 monthsABRAIREB2MBCL2CASP8CCL4CD14CD19CD3ECTLA4CXCL10CXCL13DSEGBP2GNLYIL13NCAM1NLRC4NLRP1NLRP2NOD2PTPRCv1RAB13STAT2TAP2TGFB1TLR4TLR6TLR7TLR8TNIP1
Genes (30): ABR, AIRE, B2M, BCL2, CASP8, CCL4, CD14, CD19, CD3E, CTLA4, CXCL10, CXCL13, DSE, GBP2, GNLY, IL13, NCAM1, NLRC4, NLRP1, NLRP2, NOD2, RAB13, STAT2, TAP2, TGFB1, TLR4, TLR6, TLR7, TLR8, TNIP1
